Paper: PMC12242909
Gene lists read by software from the paper's tables and supplementary files (Rummagene). Names were converted to human gene symbols, whatever the organism studied; row order is not kept.

Column: ol-30-03-15165.nxml-Table_I-Gene
Genes (13): HGF, GAPDH, EGR1, MDK, VCAM1, NCAM1, COL1A1, PDGFRA, CD34, FN1, RET, IL24, SLIT3

Column: Supplementary_Data.xlsx-Table_1-Table_SI_Differentially_expressed_genes; Supplementary_Data.xlsx-Table_1-Unnamed_1
Genes (235): DKK3, MMP3, CAPN5, MOXD1, AEBP1, CEP44, MT1E, RPL36A, UCHL1, AK5, LRRN4, CGREF1, DPP4, SPARC, PSMB8, SLC38A4, COL1A1, TCF4, GDF15, WDR38, PTPRC, SAMD9, CHST10, UNC5C, TFPI, CCDC80, INHBA, TMEM98, LRRN3, NMNAT2, RANBP3L, ABI3BP, ITGA11, PCDH18, IFI44L, RET, NCALD, SEMA3D, GNG2, HSPA2, ARHGAP4, NR0B1, ST3GAL5, FBXL7, LRRC8B, DOCK11, CD34, UBE2L6, HSPB6, TSPAN15, THY1, PRSS3, HGF, SPTB, MYH10, RIGI, VCAM1, GBP1, ADGRL2, CT45A10, SAMD9L, CHFR, MAGEA11, REC8, MAB21L2, RGS5, APOL6, TPST1, GPRC5B, SORL1, A2M, TAPBPL, NFASC, TENM4, ZACN, INHBE, SERPINB7, MAGEA9B, ENC1, PDGFRB, CADPS2, TGM2, MARCHF3, COL8A1, TENM3, CDH10, SCG2, FAM50B, BRINP3, BGN, MAGED1, DNM1, ITGBL1, PTN, RAB11FIP4, GREM1, MAGED4B, ROR1, RGPD8, CAMK4, GUCY1A1, ARSJ, ENTPD1, COLEC12, PKIA, SUCNR1, ATP8B1, COLEC10, ZNF354C, TCEAL3, TDO2, AASS, TRIB2, TFPI2, SALL1, TMT1A, BMP4, FN1, CFH, KCNMA1, RASSF4, ADAMTSL1, CRABP2, SLC9A7, TBX18, TNFRSF11B, IGFBP5, ADAM19, JCAD, THBS1, RARB, CUBN, SEMA3A, PSG5, TUB, EPB41L3, ITGA4, PLCB4, CPT1C, ANK3, CSF2, TSPAN5, BTN3A3, FILIP1L, KCNK2, RASL10B, SLIT3, TRIM9, BCHE, CTSC, EMC9, COL19A1, MDK, NDRG4, MUC15, PDLIM4, PCDHGC3, MT2A, FAM171A1, LAYN, MLPH, RAB3B, RUNX1T1, MNS1, MLLT11, CXCL1, MGP, KLF2, ZFHX4, FLNC, IFI44, PLEKHS1, MYO1D, ELAVL2, ZNF365, RAB17, MX1, FRAS1, MAP1A, MPP4, IRF9, TNC, ANKRD1, NID1, PLAT, PDZRN3, ADGRE1, ARMCX4, ZNF2, ADAMTS12, THBS2, CHN1, NRN1, COL3A1, EMILIN1, MXRA8, IL24, IL1B, PDGFRA, COL6A6, CCL2, PTX3, RNF157, TNFSF18, DPYSL3, S100A3, ST8SIA5, SGIP1, ZNF462, C14orf132, PLAAT4, SYNPO2, NCAM1, FKBP1C, LYPD6B, IFIT1, PCOLCE, EGR1, TMEM255B, GUCY1B1, FRMD5, UBA7, ITGA8, LRRC8C, KIAA1549L, HS6ST3, GBP4, IFIH1, IL13RA2, CPA4, CPED1, NDN, NFE2L3, ST6GAL2, STRA6
